Paper: PMC4120236
Gene lists read by software from the paper's tables and supplementary files (Rummagene). Names were converted to human gene symbols, whatever the organism studied; row order is not kept.

Column: v1.xml-Table_1-PARK_locus
Genes (12): ATP13A2, ATXN3, FBXO7, GIGYF2, HTRA2, LRRK2, MAPT, PARK7, PINK1, PLA2G6, PRKN, UCHL1

Column: v1.xml-Table_1-Gene
Genes (11): ATP13A2, FBXO7, GBA1, GIGYF2, LRRK2, MAPT, PARK7, PINK1, PLA2G6, SNCA, UCHL1
